Paper: PMC12677053
Source: Rummagene, which extracts columns of genes from supplementary tables. Genes are given as human symbols even where the study used another organism, and not in the table's order.

Column: mmc1.docx-3-Gene
Genes (6): GAPDH, PHGDH, PSAT1, PSPH, SDS, SHMT1
